Paper: PMC9530921
Gene lists read by software from the paper's tables and supplementary files (Rummagene). Names were converted to human gene symbols, whatever the organism studied; row order is not kept.

Column: OMCL2022-2513263.nxml--Gene
Caption: 2 (SLC3A2), metallothionein 1G (MT1G), activating transcription factor 3 (ATF3), and perilipin 2 (PLIN2) (**Table 1**)  Summary of differentially expressed ferroptosis-related genes in cardiotoxicity induced by the anticancer drug regorafenib in lines A, B, D, and ELog2FCNOX4DDIT4GDF15SLC3A2MT1GATF3PLIN2
Genes (7): SLC3A2 ATF3 GDF15 MT1G DDIT4 PLIN2 NOX4
